Source: Rummagene, which extracts columns of genes from supplementary tables. Genes are given as human symbols even where the study used another organism, and not in the table's order.

Genes (6): C2, C3, C4A, C5, C6, C7
Column: 41467_2025_62302_MOESM1_ESM.pdf-1-Residue

Paper: PMC12408800
